Source: Rummagene, which extracts columns of genes from supplementary tables. Genes are given as human symbols even where the study used another organism, and not in the table's order.

Genes (10): BAX, NFKB1, FOS, NAT2, BAK1, XPC, UGCG, TPMT, CYP2C19, EGFR
Column: fphar-10-00912.nxml--Gene
Caption: by using the Transcriptor Universal cDNA Master Kit (Roche, Basel, Switzerland). Primers sequence (see **Table 2**)  RT-qPCR primer sequenceBAXBAKCYP2C19NAT2NKFBIβEGFRFOSNFKB1PPARαRXRαRXRβTPMTUGCGXPC

Paper: PMC6746939
